Source: Rummagene, which extracts columns of genes from supplementary tables. Genes are given as human symbols even where the study used another organism, and not in the table's order.

Genes (9): DUOX2 IYD NKX2-5 PAX8 SLC26A4 SLC5A5 TG TPO TSHR
Column: thy.2016.0016.nxml-Table-Target_ID
Caption: (sequences available upon request) were designed for all variants listed in Tables 2 and **4**  Detailed Information and Classification of Variants Identified from Sporadic CH CasesSLC26A4NKX2.5DUOX1TGDUOX2NKX2.1TRHTSHR

Genes (8): DUOX1 DUOX2 NKX2-1 NKX2-5 SLC26A4 TG TRH TSHR
Column: thy.2016.0016.nxml-Table-Gene

Paper: PMC5036323
